Paper: PMC10919600
Gene lists read by software from the paper's tables and supplementary files (Rummagene). Names were converted to human gene symbols, whatever the organism studied; row order is not kept.

Column: pone.0290936.s001.docx-4-Gene
Genes (5): CNTN6, GABRB3, LRP2BP, SHANK2, SHANK3
